Paper: PMC5099888
Gene lists read by software from the paper's tables and supplementary files (Rummagene). Names were converted to human gene symbols, whatever the organism studied; row order is not kept.

Column: srep36303-s2.xls-Top_50_Up-Table_S1_The_top_50_genes_upregulated_in_SG_clone_C2
Caption: Supplementary Table S1
Genes (48): ADAM33, AKR1C1, AKR1C2, AKR1C3, APLP2, ARCN1, ASNS, ATF5, BEX1, CD164, CD36, CMIP, CPE, CRLF1, CSE1L, CTNNA1, CYBRD1, DBNDD2, DIAPH3, EMILIN2, F2R, F3, FBLN2, FGF16, HSP90AB1, IARS1, IGFBP5, ITGAV, KIF2C, KRT14, MASP1, MMP1, NONO, OSR2, PI16, PRSS3, PTGIS, RELN, RGS4, RPSA, S100A4, SCUBE3, SECTM1, SPON2, STXBP2, TRIP12, VCAN, WNT2

Column: srep36303-s3.xls-Tob_50_Down-Table_S2_The_top_50_genes_downpregulated_in_SG_clone_C2
Caption: Supplementary Table S2
Genes (49): APBB1IP, API5, APLP2, ARHGEF12, ARHGEF2, BNC1, C5orf24, CCL26, CDA, CHI3L1, CMKLR2, COL12A1, COL6A3, COL8A1, CRISPLD2, CTSH, EPHB2, EYA2, FGF7, FIBCD1, FNDC1, FOLR3, HOXA10, HOXC10, INHBA, ITGAV, KCNMA1, KCTD12, KDM2A, KRTAP1-1, LIMCH1, MCAM, MYO1B, NDN, NRP2, PEAR1, PITX1, PLEC, PRKAR1A, RCAN1, S1PR1, SF1, SHISAL1, SPP1, SRRM1, TENM2, TFG, TPM1, UHMK1
